Gene lists read by software from the paper's tables and supplementary files (Rummagene). Names were converted to human gene symbols, whatever the organism studied; row order is not kept.

Genes (83): ACTRT3, AJM1, ANKRD63, APOA1, AQP2, ATOH7, ATP2C2, B3GNT9, CABLES2, CALML5, CBY3, CCDC184, CCL22, CCL27, CHST7, CST4, DCUN1D3, DEFA4, FREY1, GALR3, GAREM2, GINM1, GIP, GPRIN2, GUCA2A, H1-5, H2AC19, HES1, HES3, HEXIM2, IFNA16, IFNA5, KCTD11, KPLCE, KRTAP10-5, KRTAP10-8, KRTAP16-1, LRRC10, LRRC15, MAFG, MBD3L5, MNMIP1, MSC, NANOS3, NCS1, NPAP1, NUPR2, NXNL1, OR1K1, OR2T29, OR2W1, OR4K17, OR51B4, OR52D1, OR52I2, PNMA3, PRAMEF19, PRR19, RAB39A, RAMP2, RBMXL3, RNF223, RP2, SCGB2B2, SDHAF1, SPINK1, SPINK14, SPINK2, SPRY2, TCF24, TEKTIP1, THAP4, TMEM247, TPBGL, TSPY10, TSPY2, TSPY3, TSPY4, TSPY8, TXNDC2, ULBP2, ZBTB12, ZNF165
Column: peerj-10-12776-s002.xlsx-mRNA-MDR-TB_up-regulated
Caption: MDR-TB and DS-TB samples, we overlapped these using a Venn diagram (Fig. 2C and **Excel S1**)  The description of Venn diagram  Click here for additional data file

Genes (97): AGAP4, AGAP6, AGAP9, AHCYL1, ANKRD44, ARL2BP, ARMH3, ATF7IP, ATP2B4, ATP5F1C, ATXN10, BCAS3, BPTF, CA5B, CAPRIN2, CD2, CEP120, CEP20, CLNS1A, CMC2, CNOT1, CSE1L, CSNK2A1, CTCF, EMSY, FAXDC2, FBL, FCMR, FGFBP2, FLI1, FOXN2, GLG1, GMPS, GZMA, GZMB, GZMK, H2AC11, H2BC11, H2BC17, HEMGN, HSPA8, HSPE1, IKZF1, IKZF3, IQGAP2, KLHDC10, KLRB1, KMT2A, KPNA5, KRIT1, LDHB, LPCAT3, MAP3K5, MNAT1, MOSPD2, MPHOSPH9, MRPS14, MS4A1, MYBL1, NEK7, NFATC3, NHLRC2, NKG7, NT5C3A, P2RY13, PDS5A, PHKB, PIAS2, PLAC8, POLE2, PRKCA, PRKCH, PRPS1, PSIP1, PSMG2, PTPN4, RAB10, RAD23B, RASGRP1, RBL2, REPS2, REXO2, RORA, RPS14, RPS3, RPS4X, SAMHD1, SELPLG, SKAP1, SS18, STOM, STRN, TERF2, TMEM43, UPF2, USP17L2, WDR59
Column: peerj-10-12776-s002.xlsx-mRNA-MDR-TB_dwn-regulated
Caption: MDR-TB and DS-TB samples, we overlapped these using a Venn diagram (Fig. 2C and **Excel S1**)  The description of Venn diagram  Click here for additional data file

Genes (137): ANKRD22, ANP32D, ATOH7, BPI, BTBD18, CAMP, CBY3, CCL27, CD177, CD24, CDRT15L2, CEACAM6, CEACAM8, CLPS, CRYBA1, DEFA1B, DEFA4, DEFB1, DEFB121, DEFB129, DEFB131A, FIGLA, GAGE2D, GHDC, GJB5, GPR141, GPR179, HBG2, HP, HPGDS, HRNR, IL34, IZUMO1R, KCNK18, KRTAP10-11, KRTAP19-5, KRTAP20-3, KRTAP22-2, KRTAP25-1, KRTAP26-1, KRTAP29-1, KRTAP4-11, KRTAP4-12, KRTAP4-3, KRTAP5-1, KRTAP5-11, KRTAP5-4, KRTAP5-5, KRTAP5-6, KRTAP6-1, LCE1D, LCE1E, LCE2A, LCE3B, LCN2, LIN7A, LTF, MC5R, MMP8, MPZL3, MRGPRX2, MS4A3, MUCL3, NPFFR1, NPHS2, OLFM4, OR10A4, OR10G3, OR10G8, OR10H3, OR10H4, OR10P1, OR10Q1, OR10V1, OR10Z1, OR11L1, OR13C4, OR14J1, OR1D5, OR2A2, OR2A5, OR2AT4, OR2B3, OR2F1, OR2G3, OR2L2, OR2T11, OR2T2, OR2T35, OR4D2, OR4D5, OR4F17, OR4F6, OR4K17, OR4X2, OR51L1, OR51Q1, OR52A5, OR52D1, OR52E2, OR52N4, OR5D16, OR5D18, OR6B2, OR6C75, OR7A5, OR7E24, OR9G1, OR9G4, ORM1, ORM2, PGLYRP1, PHGR1, PLET1, PRR21, RNASE2, RNASE3, S100A12, S100A8, SCGB2B2, SERPINA11, SIX2, SLCO4C1, SPEM2, SPRR1A, SPRR2B, SPRR2E, SPRR4, TAS2R39, TAS2R42, TAS2R43, TAS2R5, TMEM247, TMEM95, UBQLNL, WFDC13, ZG16
Column: peerj-10-12776-s002.xlsx-mRNA-DS-TB_up-regulated
Caption: MDR-TB and DS-TB samples, we overlapped these using a Venn diagram (Fig. 2C and **Excel S1**)  The description of Venn diagram  Click here for additional data file

Genes (388): ADI1, ADNP2, AGAP4, AGAP6, AKAP7, AKIRIN1, ANAPC16, ANKIB1, ANKRD12, ANP32B, APRT, ARL2BP, ARL6IP1, ARMH3, ATF4, ATP1B3, ATP5F1C, ATP6V1F, BCAS2, BCL10, BFAR, BHLHE40, BLOC1S5, BNIP3L, BRD10, BRD7, C1QBP, CAMLG, CAPRIN2, CCL5, CCNH, CDC26, CDC27, CDC37, CDC73, CDK8, CDV3, CEP120, CEP192, CEP20, CHD1, CHMP4A, CHORDC1, CIAO2B, CIRBP, CISD2, CLNS1A, CLTA, CNBP, CNOT2, COPS2, CORO1C, COX8A, CPSF6, CSE1L, CSTF2T, CUTA, CYCS, DCAF5, DCTN6, DCUN1D1, DDX24, DEFB104A, DEK, DENND4A, DNAJA1, DNAJA2, DNAJB6, DNAJC7, DNAJC8, DSTN, ECD, EEF1A1, EEF1G, EEF2, EIF1, EIF1AX, EIF3D, EIF3J, EIF3L, EIF3M, EIF4A3, ELAVL1, EMC3, ERN1, ETFA, FAM91A1, FAU, FAXDC2, FBL, FBXO7, FCMR, FGFBP2, FLI1, FLNA, FMR1, FNBP1, FOSB, FOXO1, GABARAPL1, GABARAPL2, GET3, GLG1, GLYR1, GMPS, GPX1, GPX4, GTF2A2, GTF3A, GTPBP1, GZMA, GZMH, H2AC6, HAT1, HAUS1, HCAR2, HECA, HEMGN, HERPUD1, HEXIM1, HNRNPA0, HNRNPDL, HNRNPU, HNRNPUL1, HSPA5, HSPA8, HSPA9, HSPE1, ICE2, IGBP1, IKZF3, ILK, ISCA1, ISG20L2, ITGAL, JAK1, JMY, KARS1, KHDRBS1, KIAA1143, KIAA1191, KLRB1, KPNA5, LDHB, LGALSL, LIN7C, LPCAT1, LPXN, LSM7, LTB, MAP4K5, MAPRE2, MBNL3, MED10, MEX3C, MNAT1, MRFAP1L1, MRPS21, MRPS7, MS4A1, MTA2, MTURN, MXI1, MYO9B, NAA38, NAPG, NDUFA6, NDUFS5, NFATC3, NGDN, NGRN, NKG7, NLRP1, NOB1, NOLC1, NONO, NOP53, NPM1, NR4A2, NSMCE1, NT5C3A, NUP54, NUS1, OAZ1, OCIAD2, ODC1, OTUD5, P2RX1, P2RY8, PA2G4, PABPC1, PAFAH1B1, PAG1, PAIP2, PARK7, PCGF5, PCMTD2, PDCD10, PDS5A, PDZK1IP1, PEBP1, PFDN5, PIGK, PIK3C2A, PIM2, PIP4K2A, PLA2G12A, POLE2, POLR2K, PPM1A, PPP1CB, PPP2R5C, PPP3R1, PRKCH, PSMA2, PSMA3, PSMB1, PSMB4, PSMD5, PSME4, PSMG2, PTGES3, PTPN12, PTPN4, RAB8A, RABEP1, RACK1, RAD23B, RARS1, RASA3, RASGRP1, RBL1, RBM12, RBM7, REL, RGS10, RIOK3, RNASEH2B, RNF11, RNF114, RO60, RORA, RPAP2, RPIA, RPL10A, RPL11, RPL12, RPL13, RPL14, RPL15, RPL18, RPL18A, RPL19, RPL22, RPL23, RPL24, RPL26, RPL27, RPL30, RPL34, RPL36, RPL38, RPL4, RPL41, RPL6, RPL7, RPL8, RPL9, RPLP0, RPLP1, RPLP2, RPS10, RPS11, RPS12, RPS13, RPS14, RPS15, RPS15A, RPS16, RPS17, RPS19, RPS2, RPS20, RPS21, RPS23, RPS25, RPS27, RPS27A, RPS28, RPS29, RPS3, RPS4X, RPS5, RPS6, RPS8, RPS9, RPSA, RSF1, RTRAF, SARAF, SARNP, SCYL2, SDAD1, SEC24B, SEC31A, SELENOW, SEPTIN6, SF3B6, SH2D1B, SKAP1, SKP1, SLAIN2, SLC25A6, SLTM, SMARCC1, SMDT1, SNAP23, SNRNP27, SNRPD1, SNRPD2, SPTY2D1, SRRM2, SRSF7, SS18, SSR2, ST13, STIL, STRADB, STRAP, STX11, STYX, SWT1, TAF10, TAF15, TAF2, TAGLN2, TBC1D31, TC2N, TCEAL8, TENT2, TERF2, THRAP3, TIMM8B, TMEM126A, TMEM140, TMSB10, TNFAIP3, TOMM7, TOP1, TPM4, TPT1, TRANK1, TRAPPC1, TRAPPC5, TRIAP1, TRMT10C, TRPC4AP, TUBA4A, TUBB4B, UBA52, UBE2D2, UBE2F, UBL3, UBL5, UBQLN1, UCP2, UFC1, UQCR10, UQCR11, UQCRH, UQCRHL, USP12, USP14, USP16, USP25, USP36, USPL1, WDR43, WDR83OS, WHAMM, XRN1, ZBTB1, ZBTB4, ZBTB44, ZC3H6, ZEB1, ZFP36L2, ZNF622
Column: peerj-10-12776-s002.xlsx-mRNA-DS-TB_down-regulated
Caption: MDR-TB and DS-TB samples, we overlapped these using a Venn diagram (Fig. 2C and **Excel S1**)  The description of Venn diagram  Click here for additional data file

Paper: PMC8772445
